Paper: PMC10787126
Gene lists read by software from the paper's tables and supplementary files (Rummagene). Names were converted to human gene symbols, whatever the organism studied; row order is not kept.

Column: mmc2.xlsx-Sheet1-Unnamed_4
Caption: Supplementary Table S2Information of SRSF7 directly regulated m6A peaks
Genes (747): LIFR CCNY UBN1 PTPMT1 ZFYVE1 LARS1 PBK CHCHD1 TRAF3IP2 C18orf32 ZFAND5 GIT2 FBXL5 ROCK1 SP140 RBM22 DDX1 KDM5C GOLM1 LAPTM4A SYNCRIP MLH3 SLMAP GMPPA CREB3L2 TRIM24 PABPC4 CLSTN3 PIAS4 NOM1 CEP170 CA12 GTF3C2 SERBP1 PHAX MBNL2 ZC3H12C ADAM9 SMC2 CDC42SE2 HSPD1 COPB2 NUFIP2 KAT6A WDR77 PPTC7 NUP98 NCAPD2 ABCB7 ARL1 ERI1 TRIM5 UBAP2L COIL USP32 PPP3R1 ADAMTS12 ZNF740 PPP2CA NSD1 DCTN2 CDV3 BCLAF1 CAMLG EEIG1 SMG6 PABPN1 NDUFAF1 KIAA0753 TMEM242 ARHGEF6 PCYT1A PIGC SMC4 ELOVL6 SLC25A37 ATP2B4 NOCT NUMA1 PSEN1 OPA1 SLC39A10 MOV10 SEMA6D UBE2D2 USP34 RPL17 PPP1R12A ZBTB7A ZFAND3 VPS37B TANK EPS15 UBE2G1 DCBLD1 MINDY2 ANKHD1 CSDE1 COPG1 SGMS2 COPS7B C17orf67 ZNF800 CDK5RAP2 PHF20 TMEM184B EEIG2 SLC39A8 PRKD3 DOCK5 EEA1 PANX1 ZRANB1 PGRMC2 FUS ATF7IP BCL2L13 PKN2 GOLPH3L NOSIP SEC61A1 ZNF410 YTHDF3 SSH1 RFTN1 ATG13 SREBF2 IGF2R TFPI SLK HOXD10 ANKRD17 TWSG1 DPH3 KIF3B NOL10 PLTP BPTF MLXIP ACLY IL13RA1 RCOR1 SIPA1L1 MIMS1 MAP1B ICE1 ETV1 SLC9A7 PTPRK TSPAN17 ZNF791 CORO2B POLR1A PPP2R2D SNRNP35 RASSF8 JUN PTPN11 METTL6 GINM1 MORC4 BCAP29 LITAF CHD4 TMEM69 ARSJ GNA12 FKBP3 GLOD4 RABGAP1 FAM168B LHFPL2 SCG5 MPHOSPH9 SPIRE1 PTPRA DNAJC25 CCNT2 MLLT11 GGA2 SPAG9 RAB27B KLF5 TUBGCP2 PARD3 VANGL1 PARN SH3BP5 SF3A1 DENND5A LRRC8C PTEN DYNC2I2 MEF2A GSTM4 LRP6 TMX3 ANKRD28 ANKIB1 TRPC4AP NFIB AGBL5 PATL1 ARLN PSMD9 MIER1 CEBPG LYSMD3 EVI2B AFF1 SMAD2 NCBP2 XPO6 MBNL1 MEF2C RDX ELK1 AHCYL1 MPHOSPH10 UBTF RXYLT1 CCNT1 SFSWAP NOLC1 COL5A2 MAPK6 UPF3B MLF2 TMCO1 CHSY1 ELL2 TNPO1 VCAN HDAC8 ARHGAP29 NCOA6 EXOSC10 SOAT1 ACO2 PHF20L1 ERICH1 MCM4 SMC3 PRELID1 TOR1A USP22 SPRED2 PTPRJ FH UBR3 USB1 COPZ1 AKT2 ZDHHC5 DDX11 RAB22A DROSHA SPAST PMP22 SREK1IP1 MARCHF2 NSD3 RRM2 STK39 PEDS1 HERC1 BIRC6 PDIA4 RARA GPBP1 SDF2 TTC4 DNAJC14 CD55 CNOT1 ABL2 CYB5D2 C14orf119 AP4M1 INSIG1 BAZ1A KLHDC10 SPIN1 SMURF1 SAP130 DST GPSM2 MRPS5 NCOA7 SLC3A2 SORT1 CSNK1A1 POPDC3 DYNC1LI2 DDX42 NCLN RPS6KA3 POLR3H MKLN1 PRDM2 PAK2 ECPAS TLE1 SPTY2D1 SNX3 SIAH2 FAABTP ABL1 UBE2G2 HACD2 SMC6 SHB NAV2 ALCAM PHLDB2 DLGAP4 LTV1 HDGFL3 TMEM263 SNW1 MED31 MAGED2 MET CRYBG1 DDX24 FNBP4 RRAGD MYO5A UBE3C LAS1L COG8 GLCE ITPR1 C5orf24 PPP2R2A OFD1 POMGNT1 TMEM223 DHX8 ZNF532 CALD1 AP5M1 YLPM1 TBC1D8 SLC38A1 PRDM8 FOXJ2 SLC1A5 PDE4D PTPRM WAPL THUMPD3 POLR3GL TMX4 TRIM33 TUSC2 GSK3B CIT CCDC50 SLC16A2 STIL ZNF652 EP400 RSL1D1 RPTOR IGF2BP2 CHMP7 SLC35B4 MTRFR DHX32 GPALPP1 NMT1 CCAR1 UTP11 ANXA7 GANAB LGR4 MDFIC FNDC3A DLC1 SOCS4 BCL3 EPHB2 STARD7 NSMAF MAX SCRN1 DNAJC7 CHCHD4 NIF3L1 UTRN NT5C2 SMG7 FLNC PRPF8 HAX1 NFKBIZ GARS1 TMEM167A C1GALT1 SUMO1 TYMS GLI3 PTPRG SATB2 ATAD2 KIAA1217 USP8 MAP3K4 QRICH1 SMARCD1 IFRD2 NFATC3 AMOTL1 UPF3A OSBPL2 BLK ROBO1 DDX46 LDAH ARHGAP21 PDGFC PERP EMP1 PHF21A HOOK3 ABCF2 SNRNP200 SAMD4A UCK2 COQ9 CLCN3 VCPIP1 ITGB1 MYO9B IGF2BP3 RAVER1 MED6 MICAL2 RFC1 DPYSL3 PTPRN2 DENR PDP1 ZSWIM6 WDR33 PRKRIP1 MEGF9 CTTNBP2 PRPF40A RNF4 SMARCC2 PDIA6 TXLNG TUT7 PXK DHX29 SORBS3 SGPP1 TMF1 IGBP1 SRCAP STN1 SRP14 SELENOS GIGYF2 GALK2 AKAP11 CDYL USP7 WDFY2 SMAD4 FOXP1 EFTUD2 EIF3A TASOR MCM3AP CHP1 IFT20 PLK4 REST SIPA1L3 BTBD10 SERINC3 CCSER2 SLC6A6 NCOR1 VPS13D GOLGA3 DNAJC21 CCDC6 FUT8 ANO6 MEIS3 SMC5 GLIS3 AKT3 ANKRD29 CRCP HIRA EPRS1 EIF5B NOL8 ZNF217 DAZAP1 ZNF609 KMT2C RNF146 EVC FNIP1 NUP214 FN1 ZRSR2 BACE2 METTL2B PPFIBP1 ZBTB44 PPP6R1 CNN3 MAN2A1 TEX2 RNF168 DYNC2I1 INIP ZHX3 PHACTR4 ENAH ATXN3 MRPL33 CACYBP CDC42BPB ZNF106 ASF1A KANSL2 EPDR1 CD2BP2 ORMDL3 INO80 TOMM40 PSD3 PUM1 EEF2K OGA PARP4 LNPK KLF13 ARIH1 NAA15 ZBED5 CLASP1 ZBTB38 SLC35F2 UPF2 CSTF1 HSPA9 TP53BP1 NABP2 ELK4 PI4KB TNRC6A TMEM54 ZNF148 CDC27 ARFGEF1 DIAPH1 CSNK1G1 DLG4 PLEKHA4 SNRPD3 HTATSF1 MYO1E PPM1A ZNF207 MYLK MED19 CHD2 CLIC4 WLS RCAN1 RBBP6 DMWD TRAF7 PIK3C2A EIF2D CLEC16A FEM1C SPECC1L TAB3 TARDBP ARK2N SLC35E4 NUS1 HELZ EIF2S1 ST3GAL1 KNSTRN TMBIM6 SIAH1 SLC6A15 FBXW7 SGCB ARHGAP5 IL6ST SLC37A3 USP47 PPIG LACTB GLO1 SRPK2 ZMIZ1 CACNA1A TLK1 SUCO SLC9A1 FRYL ZNF622 NDUFS3 KLF6 ABCC1 CREBBP PALLD RUNX1 MICU1 BRD4 DDX23 TAOK1 CPD GLG1 HIPK3 HMG20A MARCHF7 SENP6 TSC22D3 TMPO CCDC80 GUCY1B1 ARHGEF9 CCDC125 SSR2 ENPP1 HERC2 SLC8B1 ZFX TMED7 SOCS6 S100PBP CNOT11 PSMD1 RAB3D KMT2E GNG12 TUT4 ATP2B1 UBE2D3 HMGN2 DDR2 SETD5 TBL1XR1 VMA12 JMJD1C MTMR12 DUSP10 PSMD12 UBAP2 TMEM50A FAF2 EHBP1 NEDD4L CDC5L HECTD1 RABEP1 NCAPH CYP51A1 WDR47 PRKAA1 RERE LAMC1 LPP FBXW2 LRP12 IFNAR1 ARHGAP35 BCL10 PPP2R5A TNFRSF10B MYO10 HS3ST3A1 WASL NIPA1 UTP20 CDK6 LPCAT4 PTBP3 LMBR1 ARF4 FEZ2 DCLK2 R3HDM2 CSNK2A1 YTHDF1 USP14 TTC3 GPATCH2 MCFD2 PES1 ZBTB21 SRPK1 PDF DCAF7 BOD1L1 DAB2 DDX47 GFPT2 PTRH2 AP1B1 BLVRB SENP5 DARS2 ADGRG1 UBR5 PISD IPO9 USP16 RANBP2 QKI PSMF1 AHR TBC1D14 DRC9 LOXL2 SREBF1 NIPBL CTNND1 ERAL1 C6orf62 MAPKAP1 TMED5 UBE2V1 MED13 HUWE1 IVNS1ABP GOLM2 ZNF638 TPST2 LRP8 MARCHF8 IARS2

Column: mmc2.xlsx-Sheet1-Unnamed_18
Caption: Supplementary Table S2Information of SRSF7 directly regulated m6A peaks
Genes (751): LOXL2 PDIA4 MLF2 ARSJ AKT2 DCLK2 SGMS2 NCOA6 SRP14 R3HDM2 MED19 COPS7B CDC5L OGA RSL1D1 SMAD2 CSTF1 YTHDF3 SEMA6D CCDC125 BPTF TYMS HOXD10 TBC1D14 ARHGEF6 HSPA9 FEM1C ZDHHC5 COG8 HOOK3 TBC1D8 NFKBIZ CCAR1 SREBF2 SLC9A1 LGR4 GOLPH3L WLS OFD1 ATAD2 TOMM40 FOXP1 RBM22 YLPM1 WDFY2 UBTF FNIP1 SHB TMED7 LNPK PCYT1A SSR2 RASSF8 EEIG1 KMT2E PARD3 BACE2 USP7 CNOT1 C18orf32 DENR CTNND1 ZNF791 CCDC50 NFATC3 FUS ARK2N SLC37A3 UBE2G2 SRCAP PLK4 TLK1 LIFR SENP5 PARN ZBTB21 RAB22A CDC42SE2 IGF2BP2 CDYL MEF2A TPST2 KLF5 DIAPH1 BOD1L1 ZNF740 ERI1 EPS15 CYP51A1 PES1 UBE2G1 SNRPD3 KAT6A SERINC3 CTTNBP2 SGCB MCM3AP ABCF2 NT5C2 INO80 EEA1 INIP UBE2D2 REST CDK6 SNX3 PPFIBP1 SNRNP35 SLC3A2 MYLK PSMD12 EPDR1 PXK GPALPP1 COIL DMWD PDE4D MOV10 GPATCH2 LACTB ZFYVE1 MAPKAP1 NEDD4L POMGNT1 BLVRB RFTN1 PERP SMC6 ADAM9 RXYLT1 PIP4K2B TWSG1 DDX24 ACO2 ELOVL6 PCGF2 ATG13 ERAL1 NCOA7 MAP1B BAZ1A TUSC2 SMARCD1 LPCAT4 HTATSF1 LRRC8C CNN3 ZNF410 AMOTL1 DDX11 EP400 RABEP1 SMC5 USP16 PPP6R1 PATL1 TMX3 C14orf119 SYNRG ZRANB1 PSD3 SIAH2 SOAT1 CORO2B PKN2 TMCO1 MCFD2 ASF1A HELZ PTEN PRKRIP1 BCAP29 ABCB7 MED31 RPL17 ARLN IVNS1ABP SMG7 LRP8 SPAG9 EIF5B HDAC8 KNSTRN PPM1A CLIC4 STN1 AGBL5 ELK1 CHCHD1 ORMDL3 CIT PSMF1 PI4KB EVI2B MRPS5 LMBR1 MDFIC MLLT11 ZBTB38 CRCP HMG20A PPP1R12A GLI3 LRP6 ANKRD29 SLC16A2 UTP11 BTBD10 AKAP11 TUT4 PIK3C2A GANAB DCTN2 HECTD1 MBNL1 DDX23 CLASP1 ZRSR2 VCAN NMT1 SPAST EPRS1 BCL3 QKI TARDBP ARFGEF1 MAPK6 NOM1 SUCO SENP6 ERICH1 MCM4 RERE RPS6KA3 KDM5C ZBTB7A S100PBP KANSL2 ZBTB44 PRKD3 ATP2B1 USP47 MET SLC9A7 DDX46 MEGF9 GIGYF2 ADAMTS12 PPP2R2D PHF20 SORBS3 PPTC7 PPP3R1 DNAJC7 LITAF PTPRG NCBP2 FBXW2 EIF3A SPTY2D1 ATP2B4 UBE2D3 ENPP1 TRIM24 HSPD1 LRP12 CLCN3 CHSY1 LHFPL2 WAPL TMEM50A ABL1 HDGFL3 ICE1 DRC9 BCL2L13 NUMA1 UBR5 KIAA1217 NUP214 PDIA6 WDR77 MTMR12 PRPF8 RNF4 RARA SLC25A37 PTPRJ DOCK5 TEX2 ANKRD17 SPIRE1 USP8 MRPL33 PABPC4 LDAH MEF2C CALD1 KLF13 NUFIP2 ZNF622 PRDM8 TUBGCP2 STIL EPHB2 SOCS6 GLIS3 GNA12 KLHDC10 NCAPD2 CAMLG JUN SPIN1 XPO6 RCAN1 IFNAR1 ZNF532 FAABTP ZNF207 NFIB TOR1A ETV1 SNW1 SIAH1 GUCY1B1 TNFRSF10B GNG12 JMJD1C BCL10 RAB3D ELL2 PBK ITPR1 DUSP10 PARP4 TTC3 ACLY ARHGAP21 NCLN NSD1 AP4M1 FNDC3A SMC3 WDR33 PRPF40A IFRD2 RNF146 DDR2 UBAP2 TMED5 EMP1 EEIG2 ARIH1 IPO9 ZNF148 CACYBP HMGN2 PTBP3 NSMAF RDX SLC6A15 SMAD4 MAN2A1 ROCK1 FAM168B UTRN ZNF800 LYSMD3 IGBP1 MIER1 UPF2 COPZ1 PPP2R2A FN1 WDR47 SSH1 PHF20L1 LAPTM4A VMA12 LAS1L ENAH AP5M1 SFSWAP GGA2 SPECC1L GALK2 IL6ST CD55 HIRA VCPIP1 PRDM2 GOLM1 ZNF652 PAK2 MIMS1 AHCYL1 PHAX AKT3 SAP130 USP32 KIAA0753 UBE2V1 UPF3A NOL10 ZFAND5 MEIS3 FBXW7 MYO1E ZC3H12C SYNCRIP CSDE1 SLC6A6 NOSIP EFTUD2 ZFX GLG1 RFC1 TXLNG GPBP1 NIF3L1 PGRMC2 THUMPD3 DAZAP1 POLR3H KIF3B RNF115 TRPC4AP VANGL1 EXOSC10 MPHOSPH10 SERBP1 NOCT MKLN1 FLNC SNRNP200 MARCHF7 BLK CDC42BPB FH MICU1 TRIM33 MICAL2 DLGAP4 CDC27 PISD SREBF1 ARHGAP5 FRYL TRAF3IP2 CCNT1 SIPA1L3 IGF2R PHF21A UBAP2L DDX1 CISD3 CHMP7 COQ9 COL5A2 FNBP4 HERC2 CLSTN3 RRM2 CYB5D2 QRICH1 ZNF106 DNAJC25 TAOK1 ZNF217 TANK SLC1A5 USP22 DLC1 FUT8 ARHGAP35 UTP20 UCK2 RAVER1 SLMAP WASL AFF1 KLF6 SMC2 PPIG METTL2B PPP2R5A LARS1 PTPRK RUNX1 GSK3B PSMD1 OSBPL2 HAX1 SLC38A1 METTL6 DAB2 PPP2CA ABL2 FOXJ2 IARS2 CACNA1A DYNC2I2 PANX1 NOL8 MARCHF8 ATF7IP ARF4 ARL1 TNPO1 YTHDF1 PTPMT1 DPH3 CCDC6 PIGC KMT2C MYO5A TFPI CNOT11 NDUFAF1 PRELID1 EIF2S1 DDX47 PABPN1 BCLAF1 USB1 TNRC6A TMEM54 C6orf62 PEDS1 SUMO1 CEP170 BIRC6 SELENOS TASOR PHACTR4 UBR3 PIAS4 TMPO PTPRA TMEM223 MAX DST EHBP1 SEC61A1 TMEM184B NABP2 GLCE SMC4 TMX4 NIPBL CSNK1A1 IGF2BP3 SIPA1L1 MYO10 BRD4 SLC35F2 RNF168 MLXIP NUP98 CSNK1G1 CHP1 FBXL5 TMF1 LPP DCAF7 ZNF609 ALCAM ZBED5 TUT7 PLTP RABGAP1 GIT2 TAB3 ST3GAL1 FAF2 TBL1XR1 PSMD9 SMARCC2 CEBPG DHX8 VPS13D HIPK3 ZNF638 SLK ZFAND3 FEZ2 C17orf67 PTPN11 RANBP2 TMEM242 GPSM2 PALLD MAGED2 SLC39A8 ACACA SMURF1 SRPK1 MORC4 NUS1 UBE3C TMEM69 MARCHF2 SH3BP5 TRAF7 MYO9B SCG5 IFT20 USP14 OPA1 RCOR1 GOLGA3 SLC35E4 EIF2D GTF3C2 SATB2 SCRN1 USP34 MED13 NAA15 DYNC1LI2 FKBP3 HERC1 TSPAN17 MED6 CDK5RAP2 SLC39A10 DNAJC14 ZMIZ1 PRKAA1 PDF ADGRG1 DHX32 MLH3 ANKHD1 NDUFS3 ZHX3 CPD HACD2 DYNC2I1 POLR3GL ATXN3 MBNL2 DARS2 ANO6 ANKIB1 PSEN1 NCOR1 DDX42 IL13RA1 CA12 TMEM167A PHLDB2 ABCC1 DPYSL3 MTRFR TRIM5 C1GALT1 RAB27B ITGB1 COPG1 CLEC16A POLR1A SMG6 LTV1 UBN1 GFPT2 ELK4 PUM1 RBBP6 PTPRM CREBBP ANXA7 NAV2 GLOD4 CREB3L2 SLC8B1 AP1B1 SLC35B4 POPDC3 CCNY PDGFC COPB2 GSTM4 CHD4 PMP22 NOLC1 SF3A1 NSD3 SETD5 CCDC80 CSNK2A1 SDF2 SAMD4A HS3ST3A1 INSIG1 CCNT2 MPHOSPH9 GMPPA STARD7 EVC AHR GOLM2 EEF2K CHCHD4 NCAPH DNAJC21 RPTOR SP140 ARHGEF9 ARHGAP29 TMEM263 PTRH2 MAP3K4 CDV3 DROSHA PTPRN2 DLG4 GLO1 HUWE1 NIPA1 SOCS4 GINM1 DHX29 TLE1 SREK1IP1 VPS37B SORT1 PDP1 CHD2 STK39 DCBLD1 UPF3B SGPP1 TMBIM6 TP53BP1 CCSER2 CD2BP2 LAMC1 C5orf24 TSC22D3 ANKRD28 ZSWIM6 ECPAS DENND5A RRAGD PLEKHA4 SPRED2 TTC4 MINDY2 SRPK2 ROBO1
